Gene lists read by software from the paper's tables and supplementary files (Rummagene). Names were converted to human gene symbols, whatever the organism studied; row order is not kept.

Genes (16): PTGDS PTGS2 PTGER3 PTGER4 PTGER1 PTGER2 TBXAS1 PTGIS PTGES PTGS1 TBXA2R PTGIR PTGDR2 PTGDR PTGES3 PTGES2
Column: cancers-15-03090.pdf-0-Gene_Name

Paper: PMC10296267
